Source: Rummagene, which extracts columns of genes from supplementary tables. Genes are given as human symbols even where the study used another organism, and not in the table's order.

Genes (422): A1BG, A2M, A2ML1, ACLY, ACTG1, ACTN1, ACTN4, ACTR2, ACTR3, ADSS2, AFM, AGT, AHCY, AHNAK, AHSG, AK2, AKR1A1, AKR1B10, ALDH3A1, ALDH9A1, ALDOA, ALDOC, AMBP, AMY1A, ANXA1, ANXA11, ANXA3, ANXA5, APCS, APEH, APOA1, APOA2, APOB, APOD, APOE, APOH, APRT, ARG1, ARHGDIA, ARHGDIB, ARIH1, ARPC1B, ARPC2, ARPC3, ARPC5, ATP5F1B, ATP6V1A, AZGP1, AZU1, B2M, BASP1, BLVRB, BPI, BPIFA2, BPIFB1, BPIFB2, C3, C4A, C4B, C4BPA, C5, C6, C6orf58, C8G, CA1, CA2, CA6, CACNA1D, CALML3, CALML5, CAMP, CANX, CAP1, CAPG, CAPN1, CAPZA1, CAPZA2, CAPZB, CASP14, CAT, CCDC62, CCT2, CD14, CD44, CD59, CD5L, CDA, CDC42, CDH1, CES1, CFB, CFH, CFL1, CHI3L1, CHIT1, CLCA4, CLIC1, CLTC, CLU, CNN2, COL6A2, COPS2, CORO1A, CORO1C, COTL1, CP, CPNE3, CPPED1, CRABP2, CRCT1, CRISP3, CRNN, CST1, CST2, CST3, CST4, CST5, CSTA, CSTB, CTNNB1, CTSB, CTSC, CTSD, CTSG, CTSL, CYBB, CYRIB, DBI, DBNL, DMBT1, DPP3, DSC2, DSC3, DSG1, DSG3, DSP, ECM1, EEF1G, EEF2, ELANE, ENO1, ERO1A, ERP29, EVPL, EZR, F2, FABP5, FAM3D, FCGBP, FGA, FGB, FGG, FIZ1, FLNA, FN1, FOLR1, FOLR3, FURIN, FZD1, G6PD, GAPDH, GC, GDI2, GLIPR2, GLRX, GMFG, GNAI2, GOLM1, GOT1, GOT2, GPI, GRN, GSN, GSR, GSS, GSTP1, GYG1, H1-0, H1-2, H1-4, H1-5, H4C1, HBB, HBD, HEBP2, HK3, HMGN1, HMGN2, HNRNPK, HP, HPR, HPRT1, HPX, HRG, HSP90AA1, HSP90AB1, HSPA1A, HSPA4, HSPA5, HSPA8, HSPB1, HTN1, HTN3, IDH1, IL1RN, IL36A, IL36G, IL4R, IQGAP1, ITGAM, ITGB2, ITIH1, ITIH2, ITIH4, IVL, JCHAIN, JPT1, JUP, KLK1, KLK11, KLK13, KLK6, KNG1, KPNB1, LACRT, LCN2, LCP1, LDHA, LDHB, LGALS1, LGALS3BP, LPO, LRG1, LTA4H, LTF, LUM, LYPD3, LYPLA1, LYZ, MACROH2A1, MAT2B, MDH1, MDH2, MGP, MIF, MMP1, MMP8, MMP9, MNDA, MPO, MSN, MTPN, MUC5AC, MUC5B, MUC7, MUCL1, MYH9, MYL6, NAPRT, NARS1, NDRG1, NIBAN2, NPEPPS, NPM1, NUTF2, OLA1, OPRPN, ORM1, ORM2, OSTF1, P4HB, PAM, PARK7, PDCD6IP, PDIA3, PDIA6, PDXK, PEBP1, PFKL, PFN1, PGBD2, PGD, PGK1, PGLS, PGLYRP1, PGM1, PGM2, PIGR, PIP, PKM, PKP1, PLBD1, PLG, PLIN3, PLTP, PNP, PON1, POSTN, PPIA, PPL, PRB1, PRB2, PRB3, PRB4, PRDX1, PRDX2, PRDX5, PRDX6, PRH1, PRKCSH, PRR27, PRR4, PRTN3, PSAP, PSMA2, PSMA3, PSMB1, PSMB4, PSME2, PTX3, PYGL, QSOX1, RAB7A, RAN, RBP4, RETN, RHOA, RNASE2, RNASE3, RNH1, RPL7, RPLP1, RPS5, RPS8, S100A10, S100A11, S100A12, S100A14, S100A16, S100A4, S100A8, S100A9, SAA1, SAA4, SBSN, SCEL, SCGB1A1, SCGB2A1, SELENBP1, SERBP1, SERPINA1, SERPINA3, SERPINB1, SERPINB10, SERPINB13, SERPINB5, SERPINC1, SERPING1, SFN, SH3BGRL3, SLC25A3, SLC4A1, SLPI, SLURP1, SMR3B, SNCA, SOD1, SOD2, SPARCL1, SPINK5, SPMAP2, SPRR1A, SPRR1B, SPRR2F, SPRR3, STATH, STMN1, STOM, SV2B, TAGLN2, TALDO1, TBCA, TCN1, TF, TFF3, TGM1, TGM3, TIMP1, TKT, TLN1, TMEM240, TMOD3, TMPRSS11D, TMSB10, TMSB4X, TPI1, TPM3, TPPP3, TRIM17, TTR, TXN, TXNDC17, TYMP, UBA1, UBE2N, VASP, VAT1, VCAN, VCL, VCP, VIM, VNN2, VTN, WARS1, WDR1, WFDC2, XPO7, YWHAE, YWHAZ, ZBTB25, ZG16B, ZNF568
Column: srep16305-s8.xls-Matrix32_All_prots_15062015-Unnamed_30
Caption: Supp Table 10

Genes (40): A1BG, A2M, AHSG, APOA1, AZGP1, BPIFB2, C3, C4B, CFB, CRISP3, CST1, CST2, CST4, CSTB, CYRIB, DSG1, DSG3, FGB, FGG, HK3, HP, HPX, JCHAIN, KLK1, KNG1, LCN2, LCP1, MIF, MUC5B, ORM1, PPIA, PRTN3, SERPINA1, SPINK5, TF, TLN1, TPI1, TTR, VIM, YWHAZ
Column: srep16305-s4.xls-Matrix_10_min5ValidValues_LFQin-Unnamed_3
Caption: Supp Table 3

Genes (42): A1BG, A2M, AHSG, APOA1, AZGP1, BPIFB2, C3, C4B, CFB, CRISP3, CST1, CST2, CST4, CSTB, CYRIB, DSG1, DSG3, FGB, FGG, HBA1, HK3, HP, HPX, JCHAIN, KLK1, KNG1, LCN2, LCP1, MIF, MUC5B, ORM1, PPIA, PRTN3, RAC2, SERPINA1, SPINK5, TF, TLN1, TPI1, TTR, VIM, YWHAZ
Column: srep16305-s4.xls-Matrix_10_min5ValidValues_LFQin-Unnamed_4
Caption: Supp Table 3

Genes (337): A1BG, A2M, A2ML1, ABCA3, ACLY, ACTB, ACTBL2, ACTN1, ACTN4, ACTR2, ACTR3, ACVR1, ADH7, ADSS2, AGT, AKAP6, ALB, ALDH16A1, ALDH3A1, ALDH9A1, ALDOA, ALDOC, AMY1A, ANXA1, ANXA3, APOA1, APOB, APOD, APOE, ARHGDIB, ARID1A, ARPC1B, ARPC2, ARPC3, ARPC5, ATP6V1A, AZGP1, AZU1, B2M, BCL9, BLMH, BPI, BPIFA2, BPIFB1, BPIFB2, C1QTNF3, C3, C4B, C4BPA, C6orf58, C7, C8G, C9, CA1, CA6, CACNA1D, CAMP, CAND1, CAP1, CAPG, CAPN1, CAPZB, CAT, CCT3, CD14, CD59, CD9, CDC42, CDC42BPA, CEACAM5, CEACAM8, CELF2, CFB, CFH, CFL1, CLCA4, CLIC1, CLTC, CLU, COL2A1, COL6A2, COPS2, COPS3, CORO1A, CP, CPSF4L, CREB3L3, CRISP3, CRNN, CST1, CST2, CST3, CST4, CST5, CST9, CSTB, CTSC, CTSG, CYBB, CYRIB, DHX57, DIAPH1, DMBT1, DPP4, DSC2, DSG1, DSG3, DYNC1H1, ECM1, EDC3, EEF2, ELANE, EMC4, EMC7, ENO1, ERAP1, ERO1A, FABP5, FASN, FCGBP, FDPS, FERMT3, FGA, FGB, FGG, FLG, G6PD, GANAB, GAPDH, GC, GLS, GLUL, GNB1, GOT1, GOT2, GPI, GRN, GSN, GSTP1, H1-5, H4C1, HBB, HBD, HBG2, HIBCH, HK3, HP, HPR, HPX, HRNR, HSP90AA1, HSP90AB1, HSPA4, HSPA5, HSPA8, HSPB1, HTN1, HTN3, IK, IL1RN, IL36A, INTS14, INTS6, IQGAP1, IST1, ITGAM, ITIH2, JCHAIN, KIF16B, KLK1, KLK11, KLK13, KLKB1, KPNB1, KRT1, KRT10, KRT2, KRT9, KRTAP10-12, LCP1, LDHA, LDHB, LGALS1, LGALS3, LGALS3BP, LPA, LPO, LTA4H, LTF, LYPLA1, LYZ, MDH1, ME3, MIF, MLNR, MMP8, MMP9, MPO, MTIF3, MUC5B, MUC7, MYH9, MYO1F, NDUFS1, NPEPPS, NR1H4, NRCAM, NUP107, OAF, OLFM4, OPRPN, OR5D14, P4HB, PDCD6IP, PDE2A, PFKL, PFN1, PGD, PGK1, PGLS, PGLYRP1, PGM2, PIGR, PIP, PKM, PLBD1, PLIN3, PLOD1, PLS3, PLTP, PNP, PON1, PPIA, PRB2, PRB3, PRB4, PRDX1, PRDX2, PRDX6, PRELP, PREX2, PROM1, PRSS3, PRSS8, PRTN3, PSMA1, PSMA2, PSMA3, PSMA4, PSMA5, PSMA6, PSMB1, PSMB10, PSMB2, PSMB3, PSMB4, PSMB6, PSMB7, PSMB8, PSMB9, PSMC1, PSMD1, PSMD14, PSMD2, PSMD3, PSME2, PTPRC, PYGL, QSOX1, RAB5B, RAN, RFTN1, RIN2, RNASE3, RNH1, RPL17, RTN4, S100A11, S100A12, S100A8, S100A9, S100P, SAA1, SCAPER, SDCBP, SEMA3G, SEMG1, SEMG2, SERPINA1, SERPINB1, SERPINB10, SERPINB5, SFN, SLC9B2, SLPI, SMR3B, SOD1, SOX9, SPARC, SPARCL1, STATH, STOM, STXBP2, TAGLN2, TALDO1, TCN1, TF, TFF3, TGM3, THBS1, TIMP1, TKFC, TKT, TLN1, TMPRSS11B, TNS2, TPI1, TPM3, TSHB, TTR, TXN, TYMP, UGP2, UTRN, VAT1, VCL, VCP, VPS26A, VTN, WDR1, WFDC2, XPO1, XTBD1, YWHAZ, ZBTB33, ZBTB49, ZG16B
Column: srep16305-s5.xls-EVs_MS_prot_identification-Unnamed_6
Caption: Supp Table 6

Genes (448): A1BG, A2M, A2ML1, ACLY, ACTBL2, ACTG1, ACTN1, ACTN4, ACTR2, ACTR3, ADSS2, AFM, AGT, AHCY, AHNAK, AHSG, AK2, AKR1A1, AKR1B10, ALB, ALDH3A1, ALDH9A1, ALDOA, ALDOC, AMBP, AMY1A, ANXA1, ANXA11, ANXA3, ANXA5, APCS, APEH, APOA1, APOA2, APOA4, APOB, APOD, APOE, APOH, APRT, ARG1, ARHGDIA, ARHGDIB, ARIH1, ARPC1B, ARPC2, ARPC3, ARPC5, ATP5F1B, ATP6V1A, AZGP1, AZU1, B2M, BASP1, BLVRB, BPI, BPIFA2, BPIFB1, BPIFB2, C3, C4A, C4B, C4BPA, C5, C6, C6orf58, C8G, C9, CA1, CA2, CA6, CACNA1D, CALML3, CALML5, CAMP, CANX, CAP1, CAPG, CAPN1, CAPZA1, CAPZA2, CAPZB, CASP14, CAT, CCDC62, CCT2, CD14, CD44, CD59, CD5L, CDA, CDC42, CDH1, CES1, CFB, CFH, CFI, CFL1, CHI3L1, CHIT1, CLCA4, CLIC1, CLTC, CLU, CNN2, COL6A2, COPS2, CORO1A, CORO1C, COTL1, CP, CPNE3, CPPED1, CRABP2, CRCT1, CRISP3, CRNN, CST1, CST2, CST3, CST4, CST5, CSTA, CSTB, CTNNB1, CTSB, CTSC, CTSD, CTSG, CTSL, CYBB, CYRIB, DBI, DBNL, DEMA1, DLG4, DMBT1, DPP3, DSC2, DSC3, DSG1, DSG3, DSP, ECM1, EEF1G, EEF2, ELANE, ENO1, ERO1A, ERP29, EVPL, EZR, F2, FABP5, FAM3D, FCGBP, FGA, FGB, FGG, FIZ1, FLG, FLNA, FN1, FOLR1, FOLR3, FURIN, FZD1, G6PD, GAPDH, GC, GDI2, GLIPR2, GLRX, GMFG, GNAI2, GOLM1, GOT1, GOT2, GPI, GRN, GSN, GSR, GSS, GSTP1, GYG1, H1-0, H1-2, H1-4, H1-5, H2BC14, H4C1, HBB, HBD, HEBP2, HK3, HMGN1, HMGN2, HNRNPK, HP, HPR, HPRT1, HPX, HRG, HSP90AA1, HSP90AB1, HSPA1A, HSPA4, HSPA5, HSPA8, HSPB1, HTN1, HTN3, IDH1, IL1RN, IL36A, IL36G, IL4R, IQGAP1, ITGAM, ITGB2, ITIH1, ITIH2, ITIH4, IVL, JCHAIN, JPT1, JUP, KLK1, KLK11, KLK13, KLK6, KNG1, KPNB1, KRIT1, KRT1, KRT10, KRT13, KRT14, KRT16, KRT17, KRT19, KRT2, KRT4, KRT5, KRT6A, KRT76, KRT78, KRT9, LACRT, LCN2, LCP1, LDHA, LDHB, LGALS1, LGALS3BP, LPO, LRG1, LTA4H, LTF, LUM, LYPD3, LYPLA1, LYZ, MACROH2A1, MAT2B, MDH1, MDH2, MGP, MIF, MMP1, MMP8, MMP9, MNDA, MPO, MSN, MTPN, MUC5AC, MUC5B, MUC7, MUCL1, MYH9, MYL6, NAPRT, NARS1, NDRG1, NIBAN2, NPEPPS, NPM1, NUTF2, OLA1, OPRPN, ORM1, ORM2, OSTF1, P4HB, PAM, PARK7, PDCD6IP, PDIA3, PDIA6, PDXK, PEBP1, PFKL, PFN1, PGBD2, PGD, PGK1, PGLS, PGLYRP1, PGM1, PGM2, PIGR, PIP, PKM, PKP1, PLBD1, PLG, PLIN3, PLTP, PNP, PON1, POSTN, PPIA, PPL, PRB1, PRB2, PRB3, PRB4, PRDX1, PRDX2, PRDX5, PRDX6, PRH1, PRKCSH, PRR27, PRR4, PRTN3, PSAP, PSMA2, PSMA3, PSMB1, PSMB4, PSME2, PTX3, PYGL, QSOX1, RAB7A, RAN, RBP4, RETN, RHOA, RNASE2, RNASE3, RNH1, RPL7, RPLP1, RPS5, RPS8, S100A10, S100A11, S100A12, S100A14, S100A16, S100A4, S100A8, S100A9, SAA1, SAA4, SBSN, SCEL, SCGB1A1, SCGB2A1, SELENBP1, SERBP1, SERPINA1, SERPINA3, SERPINA7, SERPINB1, SERPINB10, SERPINB13, SERPINB5, SERPINC1, SERPING1, SFN, SH3BGRL3, SLC25A3, SLC4A1, SLC9B2, SLPI, SLURP1, SMR3B, SNCA, SOD1, SOD2, SPARCL1, SPINK5, SPMAP2, SPRR1A, SPRR1B, SPRR2F, SPRR3, STATH, STMN1, STOM, SV2B, TAGLN2, TALDO1, TBCA, TCN1, TF, TFF3, TGM1, TGM3, TIMP1, TKT, TLN1, TMEM240, TMOD3, TMPRSS11D, TMSB10, TMSB4X, TPI1, TPM3, TPPP3, TRIM17, TTR, TXN, TXNDC17, TYMP, UBA1, UBE2N, VASP, VAT1, VCAN, VCL, VCP, VIM, VNN2, VTN, WARS1, WDR1, WFDC2, XPO7, YWHAE, YWHAZ, ZBTB25, ZG16B, ZNF568
Column: srep16305-s3.xls-SuppTable1_whole_saliva_MS_prot-Unnamed_39
Caption: Supp Table 2

Genes (8): BPIFB1, CA6, CST3, DSG3, MUC5B, MX1, NUCB1, SPINK5
Column: srep16305.nxml--Gene_names
Caption: 0.78. The proteins identified as the best features for data classification are listed in **Table 1**  Proteins of whole saliva with potential for classification of oral cancer individuals were selected based on feature and attribute selection methodsCST3CA6DSG3NUCB1BPIFB1MUC5BSPINK5MX1

Paper: PMC4633731
